Source: Rummagene, which extracts columns of genes from supplementary tables. Genes are given as human symbols even where the study used another organism, and not in the table's order.

Genes (27): NDRG1 SLC7A11 RBP1 HILPDA EPHB1 IFITM3 EPCIP APLNR C1QL1 MRFAP1L1 POSTN EGFR GULP1 EMP3 PDPN ACSL3 MAOB P4HA1 TMEM100 NNMT DCX CDKN2A MYO5C ECM2 TMSB15A TCEAL2 CD46
Column: cancers-17-00445.nxml-Table_1-GeneA

Genes (27): APLP2 LXN VEGFA FERMT1 ZNF395 CA10 DYNLT3 BNIP3 LTBP1 LGR4 MYC BMP2 PDGFRA GPR17 PMP2 LMO3 SEMA5A UGT8 DLL3 IGFBP2 PHLDA1 NKX2-2 SH3GL2 BANF1 C1QL1 TF MYO5C
Column: cancers-17-00445.nxml-Table_1-GeneB

Paper: PMC11815886
